Source: Rummagene, which extracts columns of genes from supplementary tables. Genes are given as human symbols even where the study used another organism, and not in the table's order.

Genes (14): AK2, BACH2, CFTR, FANCD2, FTCD, HAVCR2, KMT2D, MEFV, NSMCE2, OFD1, RAD50, SEC23B, SERPINC1, SLC4A1
Column: pore-30-1611914.nxml-TABLE_2-Gene

Genes (31): ABCB7, ABCG5, ABCG8, ACD, ACP5, ACTA2, ACTB, ACTN1, ACVRL1, ADA, ADA2, ADAM17, ADAMTS13, ADAMTS3, ADAR, ADH5, ADIPOQ, ADIPOR2, AICDA, AIRE, AK1, AK2, ALAS2, ALDOA, ALPI, AMMECR1, AMN, ANK1, ANKRD26, ANO6, AP1S3
Column: DataSheet1.pdf-0-ABCA3

Genes (31): CDAN1, CDC42, CDCA7, CDK9, CDKN2A, CEBPA, CEBPE, CENPF, CFAP298, CFAP300, CFB, CFD, CFHR5, CFI, CFP, CFTR, CHD7, CHST14, CIB1, CIITA, CLCN7, CLEC7A, CLPB, CLU, COG6, COL3A1, COL5A1, COL5A2, COLEC11, COPA, COX4I2
Column: DataSheet1.pdf-0-CD93

Genes (31): F2, F5, F7, F8, F9, FAAP100, FAAP24, FADD, FANCA, FANCB, FANCC, FANCD2, FANCE, FANCF, FANCG, FANCI, FANCL, FANCM, FAS, FASLG, FAT4, FBN1, FBN2, FCHO1, FCN1, FCN2, FCN3, FECH, FERMT1, FERMT3, FGA
Column: DataSheet1.pdf-0-F13B

Genes (31): IL17RC, IL18BP, IL1RN, IL21, IL21R, IL23R, IL2RA, IL2RB, IL2RG, IL36RN, IL6R, IL7R, INO80, IRAK1, IRAK4, IRF2BP2, IRF3, IRF4, IRF7, IRF8, IRF9, ISG15, ITCH, ITGA2, ITGA2B, ITGB2, ITGB3, ITK, JAGN1, JAK1, JAK2
Column: DataSheet1.pdf-0-IL17RA

Genes (31): NCF4, NCKAP1L, NCSTN, NDUFB11, NEUROG3, NFAT5, NFE2L2, NFIL3, NFKB1, NFKB2, NFKBIA, NHEJ1, NHP2, NLRC4, NLRP1, NLRP12, NLRP3, NME8, NOD2, NOP10, NOTCH1, NPM1, NRAS, NSMCE2, NT5C3A, NUP214, OAS1, OCA2, OFD1, ORAI1, OSTM1
Column: DataSheet1.pdf-0-NCF2

Genes (29): RHOH, RIPK1, RIT1, RNASEH2A, RNASEH2B, RNASEH2C, RNF168, RNF31, RORC, RPA1, RPGR, RPL10, RPL11, RPL15, RPL18, RPL19, RPL26, RPL27, RPL31, RPL35A, RPL36, RPL5, RPL9, RPS10, RPS14, RPS15, RPS15A, RPS17, RPS19
Column: DataSheet1.pdf-0-RHCE

Genes (29): SRC, SRP54, SRP72, STAT1, STAT2, STAT3, STEAP3, STIM1, STK36, STK4, STN1, STX11, STX3, STXBP2, STXBP3, TAP1, TAP2, TAPBP, TASP1, TBK1, TBX1, TBXA2R, TBXAS1, TCF3, TCIRG1, TCN2, TERF2, TERF2IP, TERT
Column: DataSheet1.pdf-0-SPTB

Genes (32): AP3D1, ARHGEF1, ARPC1B, ATM, ATP6AP1, ATR, ATRX, B2M, BACH2, BCL10, BCL11B, BCO1, BLM, BLNK, BLOC1S3, BLOC1S5, BLOC1S6, BPGM, BRCA1, BRCA2, BRIP1, BTK, C1GALT1C1, C1QA, C1QB, C1QBP, C1QC, C1R, C1S, C3, C3AR1, CDIN1
Column: DataSheet1.pdf-1-AP3B1

Genes (32): CR2, CREBBP, CRP, CSF2RB, CSF3R, CTC1, CTLA4, CTNNBL1, CTPS1, CTSC, CUBN, CXCR2, CXCR4, CYB5A, CYB5R3, CYBA, CYBB, CYBC1, CYCS, CYP27A1, DBR1, DCLRE1B, DDX41, DEF6, DGAT1, DGKE, DHFR, DIAPH1, DKC1, DNAAF1, DNAAF2, RIGI
Column: DataSheet1.pdf-1-CPT2

Genes (32): DRC4, FGG, FLI1, FLNA, FOXE3, FOXN1, FOXP3, FPR1, FTCD, FYB1, G6PC3, G6PD, GAS2L2, GATA1, GATA2, GBA1, GCLC, GFI1, GFI1B, GGCX, GIMAP5, GINS1, GLRX5, GNE, GP1BA, GP1BB, GP6, GP9, GPI, GPR143, GPX1, GSR
Column: DataSheet1.pdf-1-FGB

Genes (32): DNAAF11, KCNN4, KDM1A, KDM6A, KDSR, KIF23, KLF1, KLKB1, KMT2A, KMT2D, LAMTOR2, LARS2, LAT, LCK, LCT, LIG1, LIG4, LIPA, LMAN1, LOX, LPIN2, LRBA, LRRC8A, LYST, LZTR1, MAD2L2, MAGT1, MALT1, MAN2B1, MANBA, MAP2K1, MAP2K2
Column: DataSheet1.pdf-1-JAK3

Genes (32): DNAAF6, OTULIN, P2RY12, PALB2, PARN, PAX5, PC, PDHA1, PDHX, PEPD, PFKM, PGM3, PIEZO1, PIK3R1, PKLR, PLA2G4A, PLAU, PLCG2, PMM2, PNP, POLA1, POLD1, POLD2, POLE, POLE2, POLR3A, POLR3C, POLR3F, POMP, POT1, PPP1CB, PRF1
Column: DataSheet1.pdf-1-OTUD6B

Genes (32): RPS24, RPS26, RPS27, RPS27A, RPS28, RPS29, RPS7, RPSA, RRAS, RSPH1, RSPH3, RSPH4A, RSPH9, RTEL1, RUNX1, SAMD9, SAMD9L, SAMHD1, SAR1B, SBDS, SBF2, SEC23B, SEC61A1, SEMA3E, SERPINC1, SERPINE1, SERPINF2, SERPING1, SF3B1, SFTPB, SFTPC, SH2B3
Column: DataSheet1.pdf-1-RPS20

Genes (32): STING1, TFRC, TGFB1, TGFB2, TGFB3, TGFBR1, TGFBR2, THBD, THPO, THRA, THRB, TICAM1, TINF2, TIRAP, TLR3, TLR8, TMC6, TMC8, TMPRSS6, TNFAIP3, TNFRSF11A, TNFRSF13B, TNFRSF13C, TNFRSF4, TNFRSF9, TNFSF11, TNFSF12, TNXB, TOP2B, TP53, TPI1, TPM4
Column: DataSheet1.pdf-1-TF

Genes (32): C4BPB, C5AR1, C5AR2, C6, C7, C8A, C8B, C8G, C9, CARD11, CARD14, CARD9, CARMIL2, CASP10, CASP8, CAVIN1, CBL, CBLIF, CBS, CCBE1, CCDC39, CCDC40, CCNK, CCNO, CD19, CD247, CD27, CD3D, CD3E, DNAAF19, DRC2, ODAD1
Column: DataSheet1.pdf-2-C4BPA

Genes (32): DNAAF4, DNAAF5, DNAH1, DNAH5, DNAH9, DNAI1, DNAI2, DNAJC21, DNAL1, DNASE1L3, DNASE2, DNMT3B, DOCK2, DOCK8, DRC1, DTNBP1, EFL1, EGLN1, EIF2AK3, ELANE, ENG, EP300, EPAS1, EPB41, EPB42, EPCAM, EPG5, EPHB2, EPO, EPOR, ERBIN, ERCC2
Column: DataSheet1.pdf-2-DNAAF3

Genes (32): GTF2H5, GUCY2C, HAVCR2, HAX1, HBA1, HBA2, HBB, HBD, HBG1, HBG2, HELLS, HFE, HK1, HMOX1, HOXA11, HPS1, HPS3, HPS4, HPS5, HPS6, HRAS, HRG, HSCB, HSPA9, HYOU1, ICOS, ICOSLG, IFIH1, IFNAR1, IFNAR2, IFNGR1, IFNGR2
Column: DataSheet1.pdf-2-GSS

Genes (32): MAP3K8, MASP1, MASP2, MAST2, MASTL, MAT2A, MBL2, MCFD2, MCIDAS, MCM4, MECOM, MED12, MEFV, MFAP5, MLH1, MLPH, MOGS, MPI, MPIG6B, MPL, MPO, MRAS, MRE11, MRTFA, MS4A1, MSH2, MSH6, MTHFD1, MTR, MTRR, MVK, MYD88
Column: DataSheet1.pdf-2-MAP3K14

Genes (32): PRKACG, PRKCD, PRKDC, PRKG1, PROC, PSEN1, PSENEN, PSMB8, PSMG2, PSTPIP1, PTGS1, PTPN11, PTPRC, PTPRJ, PTX3, PUS1, RAB27A, RAC2, RACGAP1, RAD50, RAD51, RAD51C, RAF1, RAG1, RAG2, RAP1A, RAP1B, RASA2, RASGRP1, RASGRP2, RBCK1, RBM8A
Column: DataSheet1.pdf-2-PRG4

Genes (32): SH3BP2, SH3KBP1, SHOC2, SI, SKI, SKIC2, SLC10A2, SLC11A2, SLC19A1, SLC19A2, SLC25A38, SLC26A3, SLC29A3, SLC2A1, SLC2A10, SLC30A10, SLC35A1, SLC35C1, SLC37A4, SLC39A4, SLC39A7, SLC45A2, SLC46A1, SLC4A1, SLC5A1, SLC7A7, SLC9A3, SLFN14, SLX4, SMAD3, SMAD4, SMARCAL1
Column: DataSheet1.pdf-2-SH2D1A

Genes (32): NCOR2, SKIC3, TRADD, TRAF3, TRAF3IP2, TREX1, TRIM22, TRNT1, TSR2, TTC7A, TUBA8, TUBB1, TYK2, TYRP1, UBE2T, UMPS, UNC119, UNC13D, UNG, USB1, VHL, VIPAS39, VKORC1, VPS13B, VPS33B, VPS45, VPS4A, VSIG4, VTN, VWF, WAS, WDR1
Column: DataSheet1.pdf-2-TPP2

Genes (8): CD40, CD40LG, CD59, CD70, CD79A, CD79B, CD81, CD8A
Column: DataSheet1.pdf-3-CD3G

Genes (8): ERCC4, ERCC6L2, ETV6, EXTL3, F10, F11, F12, F13A1
Column: DataSheet1.pdf-3-ERCC3

Genes (8): IKZF1, IKZF5, IL10, IL10RA, IL10RB, IL12B, IL12RB2, IL17F
Column: DataSheet1.pdf-3-IKBKB

Genes (8): MYH9, MYLK, MYO5A, MYSM1, NAF1, NBAS, NBEAL2, NBN
Column: DataSheet1.pdf-3-MYH11

Genes (8): REL, RELB, REN, RFWD3, RFX5, RFXANK, RFXAP, RHAG
Column: DataSheet1.pdf-3-RECQL4

Genes (8): SNX10, SP110, SPAG1, SPINK5, SPINT2, SPPL2A, SPRED1, SPTA1
Column: DataSheet1.pdf-3-SMARCD2

Genes (8): WRAP53, XK, XRCC2, YARS2, ZAP70, ZBTB24, ZCCHC8, ZMYND10
Column: DataSheet1.pdf-3-WIPF1

Paper: PMC11471597
